Paper: PMC3720736
Source: Rummagene, which extracts columns of genes from supplementary tables. Genes are given as human symbols even where the study used another organism, and not in the table's order.

Column: pone.0068937.s001.xlsx-Down-regulate_in_P_vs_H_1_5_fol-Unnamed_3
Caption: up and down regulated genes are provided as supplementary information to this paper as **Table S1**  Down-regulated genes in patients (P) versus healthy (H) 1.5 fold changes. (XLSX)  Click here for additional data file
Genes (244): PEX7, SLC6A9, TIAM1, CTNND1, NELL2, IFI44, BNC2, API5, SLC25A31, CUL1, KMO, COL5A2, PAICS, CDC50A, HOMER1, DUOX1, SRC, QTRT2, ENOX2, ZNF468, CRYZ, SLC16A1, TRA2A, STT3A, CCL2, NPY1R, AGL, AGPAT5, KCNAB1, PIAS1, C6orf62, DMD, HERC5, PDE6B, KLHDC3, KPNA5, TRIM24, DKC1, RBPMS, MAGOHB, ZNF512B, ZNF532, TNFAIP3, DTX4, KLHL20, MYO10, ARL4C, ZBTB40, PRDX2, NET1, RUNX2, CLN6, H2AZ2, SLC44A4, VGLL3, THOC6, SMARCA5, DIP2A, ANXA9, TRIM14, RDH14, BBS9, SERPINF1, SH3BP5, CADM3, CEACAM1, ROBO3, CEP350, SLC20A1, CEMIP2, TIMM44, MRPS18B, NTAQ1, SLCO1B3, SIGLEC1, ABCC3, SLC25A24, KMT2A, LMNB1, ENPP2, GALK1, PCNA, DCAF15, NRG1, LGALS8, PDE3A, LIMK2, MUC3B, CDC27, IGL, SSH3, MARCKSL1, PSG7, PTPRR, PKP4, FPR1, LPCAT4, BCL11A, ATP2B1, RHBDD3, TACC1, MBNL2, IFIT1, LAMA2, SFPQ, SAMD4A, MX1, SLC47A1, COL14A1, UCP3, ASB4, BANK1, PDE4DIP, FGF1, NAIP, AKTIP, ARF3, VDAC1, METTL3, MTM1, MBP, APMAP, PALM2AKAP2, SRSF7, RPE, PAK4, IER3, LYVE1, IL18, LEPROTL1, RABGAP1, MAF, SPAG11B, THBD, MANEA, COL6A3, FGD2, ADH6, PDE4B, TTC13, PRKAG2, TRIM22, CPNE6, AK2, HOXA9, LDLR, RBL1, AURKA, BBOX1, AIRIM, ADARB1, RABGGTB, ERC2, SLC16A6, IFI6, GPNMB, FOXI1, KLK3, SLC25A36, C2CD2, ANXA6, EZH1, SRP54, CREB1, ARSJ, URB1, SCGN, ARID4B, GLUD1, SUGP2, SIGLEC8, DUSP10, DNAJB4, FGFR2, MACROH2A2, CBFA2T2, PRSS23, TSKS, ADK, ACSL4, IFI44L, DEGS1, VASP, QTRT1, KRIT1, HUWE1, DNMT3B, APIP, SMURF1, AKAP9, AKR1C4, H2AJ, TNFRSF10D, NAA50, N4BP2L1, EPM2AIP1, GOLM1, KRT24, DNAI2, ITGA4, CA4, EIF2AK2, HNRNPA3, EHD4, PLCH1, RTN3, SIGLEC7, MIPEP, SEC23IP, DGKE, CDKAL1, USP47, GSN, LIN7C, CHORDC1, DLG1, NR2F6, TIA1, MX2, WSB1, CYRIA, FRMPD4, BCLAF1, CSE1L, GK3, GMPR, ODF2, ZWILCH, ELK4, LIG4, PATJ, FAM114A1, SMPDL3A, SMARCA4, RHAG, MTARC2, CSNK1A1, SERPINB13, PARG, CALD1, LNPEP, WFDC1, COX4I1, NT5C2

Column: pone.0068937.s002.xlsx-Up-regulate_in_P_vs_H_1_5_fold-Unnamed_3
Caption: regulated genes are provided as supplementary information to this paper as Table S1 and **Table S2**  Up-regulated genes in patients (P) versus healthy (H) 1.5 fold changes. (XLSX)  Click here for additional data file
Genes (542): CSRP2, TP63, GSTM1, ALPP, TNMD, RPS15A, PSD3, TNS4, GABRR2, IL6, TBXA2R, CD40, OSBP2, CYP2D6, INSL3, TPBG, PCGF2, CILP, ALMS1, ECD, HBEGF, EDN1, PAMR1, HTRA1, GNG13, TRIM15, REPS1, RBMXL2, GPRC5A, PPARD, VIPR2, PCNX2, NXPH3, NFATC4, SAP30, SI, PPAT, PHLDA3, SLC2A5, FADS1, RPL10, CFAP46, ARTN, RGS7, SLC35F6, FNDC8, SLC7A4, SOHLH2, HDGFL3, MUC5AC, COL4A3, NPRL3, MSMB, ARL4A, HCN4, TULP1, RARS2, NALF1, MDM2, BTG3, CYP3A4, CENPE, PERP, CHST1, NCR1, RIPK1, AKAP5, LRP12, PCIF1, CYP4B1, CHRNA5, ARSL, EFCAB14, PLEKHH3, POP7, PODNL1, RCAN1, CFAP74, LMAN2, RRP7A, GPR161, ACOX2, STAP2, HTR7, CD28, NPAT, GSTM4, CPN2, ABCG2, TCN2, NSG1, INVS, HLA-DOA, NRCAM, NDUFS8, TRMT9B, FADS2, COMT, AANAT, CYP4F11, ZNF473, GMPPA, PPP1R16B, ARHGAP35, EPRS1, CENPU, ZBTB16, MN1, OGFRL1, TOM1, PRLR, CDH19, FBXL14, CORO2B, ZNF771, ZNF273, SLC13A3, TLL2, BMP1, TDRKH, DKK2, CD300A, BACE1, ANTXR1, SPP1, BIN3, CRELD1, PALMD, RACGAP1, SLC11A1, ATXN3L, ZNF76, NCAPD3, ZMYM3, CHRNB3, IGFBP5, NFU1, NTM, KIF18A, DNAI7, H3C6, MCAM, GPR31, BMP6, ZNF280B, TMEM132A, HCFC1, MCM4, HPS1, SCD5, TPSAB1, MYH11, CCL21, SUPT3H, EGFL7, IRS4, ITGA6, SOCS6, BIK, VSIG4, IFNA7, UGT2B15, DHCR24, FASN, PIDD1, THSD4, CREB3L1, MVD, PPP1R9A, SERPINB9, MME, RFC1, GALR2, LRP3, DMAC2L, SPRR2B, LPL, CDH8, CXCR6, SCYL3, CHML, SMTN, H1-4, ASPN, TWF1, TBC1D1, CCDC40, DPP4, LPAR3, ICAM1, DLEC1, SQLE, SNRPD2, CD84, TNFRSF25, SLC6A2, IRS2, C3AR1, CCDC170, ATP6V0E1, SLC22A7, ATP1B2, ERN2, SUB1, CD177, DNPH1, PTN, ACTL6B, LMNA, MAGEB2, LAMA2, KLHL22, ZMYND10, ETV1, DNASE1L2, RARA, KCNJ16, KLHL23, CASP6, SEMA5A, NCOA2, DBT, NUDT7, CCDC82, PDE4DIP, KCNMB2, FFAR2, MYBPC1, MT1G, PTCD1, DLGAP1, DNAJC6, ANKRD28, IL11, CNR1, CLDN15, WFDC8, ZNF277, ADAP1, DGKB, NRN1, FAM86B1, XCL1, PLA2G1B, SOX2, SEZ6L, PDPR, THOC5, PRDM12, MAP1LC3B, B3GALNT1, NES, PTPN18, DHRS12, MAPKAPK3, ABLIM1, RTEL1, FGFR1, ATP2C1, HOXB2, GRK1, MED16, ADI1, ATP10B, LHX2, EFEMP1, ICMT, GRIN2C, FOSL2, CDC14A, LAD1, ADAMTS12, CTDSPL, MPC2, DMC1, AMELX, GLI3, SRP72, STC2, MEF2D, CLIP2, RANBP1, ADCY1, CPNE6, HES2, PADI4, PTPRF, TAC3, YWHAE, ZMAT4, SIX6, GZMM, OMD, TTLL5, HR, THBS3, RETREG1, NR0B2, KIF20A, BAD, KCNQ2, B4GALT1, TSPAN15, SLC6A16, MMP9, IGFBP7, PGLYRP4, TEX2, UGT2A3, A4GALT, CYP26A1, ACOT13, TCF7, PANX1, SMYD3, RDH8, DDR1, PPP2R5C, PTGER3, ZNF276, GHRHR, GPR17, ADARB1, NHERF4, ZIM2, SCN4A, SH3GL3, ACTL7A, SNX1, KIAA1614, CDK14, ALG12, APP, ATP4B, SGCD, MATN1, SULF1, VASH2, KIF23, PKP3, CEP250, NEUROG1, TPGS2, AP3D1, NPTXR, CPE, H2AC8, SMURF1, RMND5B, CRCT1, MSLN, LMOD1, MECOM, SPOCK2, MET, TCF3, TMOD2, CISH, ACAT2, PTGIS, SETD1A, MAFB, TSC22D3, AREG, FAXDC2, ESR2, ARHGEF15, HHLA1, PAK5, SLC22A6, ANK1, CHN2, HDAC7, GRM3, PTCRA, ADORA3, H2AC25, SLN, GSTZ1, SMARCA2, LDLRAP1, POSTN, CUL7, TMLHE, ATP5ME, TUT4, PPP4R4, CKS2, AGER, DUSP8, ACKR5, FXYD1, GABRA5, DNM3, CD6, CDH15, SVEP1, RTN2, GOLGA6A, CNGB1, MTMR7, AKAP13, SCD, NINJ2, MCM7, PDE1B, ARHGAP10, SRD5A3, NF1, SPINK1, KCND2, OR10H3, GGA2, ELMO2, MANBA, GLDC, LCE2B, CLDN14, TULP2, CLCA2, SHTN1, H2BC12, SSBP3, SPEG, S100G, MAPK8IP3, TTC3, CST1, KCNIP2, OGT, DIRAS2, PCDHA9, CA6, RAP1GAP, PTMA, SLC12A6, MMP28, SLC6A8, MELTF, KLF9, AQP4, LILRA4, CDK20, MTHFS, DHX8, DLX5, CCR3, NPL, OPTN, SYN2, KANK1, GPR137, LCAT, PIMREG, FUT6, ACOT11, NID2, EPHA5, FCAR, PTHLH, FGF6, NENF, INTS15, POU3F3, AQP8, SLC39A4, IGFBP1, VRK3, ANXA3, FZR1, LEFTY1, SIGLEC6, PPP2R2B, CFAP410, DTNA, CDK6, ADAM20, MNMIP1, VEGFD, IL1RN, OR2F1, FGF5, LDOC1, TMEM160, ICOSLG, PLAAT3, L1CAM, KAT6B, VPS53, C2orf72, CHRNA1, FKBP5, ACP2, BLTP1, IRGC, DCXR, CDIP1, GIPC2, SULT1B1, MBP, WNT5A, FLT3, CRISP1, INPP5B, FKBP15, SNTA1, TRIO, H2BC5, SLIT2, LOXL2, CTRB2, ACTN3, FZD4, FOXN3, PEG10, FKBP1B, MYH8, APBA2, PATZ1, PCDHA5, TIAM2, MORC4, CADM3, KNG1, SLC4A1, KPLCE, H4C2, CCNK, ZNF446, CRIM1, ANKRD6, SUGCT, TMEM176B, GPER1, S1PR5, TIMP3, NCKIPSD, OR12D2, CXCR5, NCAPH, ZBTB25, AIF1
